Paper: PMC9376296
Source: Rummagene, which extracts columns of genes from supplementary tables. Genes are given as human symbols even where the study used another organism, and not in the table's order.

Column: Table_4.xlsx-Table_S4-Unnamed_2; Table_3.xlsx-Table_S3-Unnamed_2
Caption: proteins were associated with metastasis (P < 0.01) in the univariate Cox regression analysis (**Table S4**)  Click here for additional data file
Genes (1134): MMP7, FHIT, HEBP2, ARSB, SHC1, RTN4, MYO1B, IVD, MNDA, NQO1, MRE11, UBE2I, SNRPD1, ATP5PO, CARHSP1, RPLP0, HSPB6, COPZ1, ZNF667, SELENOH, ROCK1, AHSA1, MKNK1, C2, CYCS, HNRNPAB, MPO, TCHP, CACYBP, ATL3, TMC3, ATRX, TARS1, ACTA2, UBTF, NDUFB6, ME1, NUBP1, STARD10, UQCC2, GALE, RFK, NUTF2, SAR1B, QNG1, MRPL9, C19orf25, HPX, MRPL4, ZYX, TRAPPC2, GLYR1, LRRC9, ITGA6, TOMM40, POLR1C, MRPL24, ADD1, STAT5A, DEPDC5, LAMB1, DHCR7, GPX1, EIF1B, ISOC2, ERMP1, CLMN, RUVBL1, SRM, RPL13A, SEC11A, SRSF3, CASP7, EIF1AY, TBC1D30, HMBS, MRPL2, RPL30, C1orf50, CTNNB1, NPC2, SUOX, USF2, DCP1A, IRF2BP2, PTMS, ABHD12, MCM7, EFEMP1, USP48, GATC, TM9SF3, RPS13, EPSTI1, RPL22, FOXK1, MYD88, AZU1, PYCR1, COL6A3, AGFG1, MEP1A, COMT, ST13, DNTTIP1, TOP2B, TP53RK, AKT2, RPS21, NID2, EIF2B2, ANP32E, FRMD6, TJP1, SMU1, XPNPEP1, RPSA, GTF3C1, PSMD11, RPL28, HYOU1, RPL18A, SOD2, CNN3, POLR2K, PCYT1A, UGDH, MAPK14, FGB, POLR2J3, HMOX2, MISP3, S100A6, ACADS, CARMIL1, JCHAIN, KPNA1, PRRC1, EIF5A, RPL32, OTUB1, MDH2, U2AF2, CFD, SDF4, CCT5, TUBG1, DOHH, ARHGAP25, RNPS1, LIG4, DTHD1, CCDC124, EPB41L3, TKFC, USH1C, CAPZA1, EIF5B, SMAP2, NDUFAB1, TJP2, OPLAH, PSMB7, CAD, COMMD1, RPL39, CA1, RNF213, MRRF, GOLIM4, IDH3B, ATP6V1D, APMAP, OAS1, PRODH, ELANE, U2SURP, ERAP2, TTC9C, VTN, CRKL, PFN2, YWHAZ, CAPG, ATE1, RPN1, RPL17, NDUFA11, PTPA, EIF2B5, SULT1B1, TIPRL, FASN, PCK2, HNRNPR, PGAM5, HBG2, CPT2, ARF3, NDUFS4, CORO1B, GSTM2, SAP30, LEMD2, CEACAM1, VDAC3, THUMPD1, DDX5, SERPING1, MCM6, RER1, PRCP, NDUFS8, SUCLG2, AP2S1, ISLR, DLG1, TIMMDC1, LOC102724594, NFKB1, ANKRD13A, PLK4, NUDT19, HBB, NAA15, GLIPR2, EIF5, MAGOHB, MYH3, SCRIB, NELFE, RPS19, RPL37, HAAO, RDH10, TPSAB1, SVIL, IMPDH2, ITGA2, NR2F6, TSPAN1, CRK, MKRN2, LARP4, LRBA, SUSD2, EPPK1, AAAS, TFF3, PACSIN2, MYO7B, EXOC8, SPARC, PRDX4, ARFIP1, PCNA, TUBGCP6, TBCA, SRRT, SAE1, RPL35, ACSL3, PURA, SUN1, HLA-DRB1, NUCB2, TF, TPMT, SRP72, TATDN1, PCBP2, PIGT, SRSF10, GLO1, TPI1, RPL36, ACTBL2, NAPA, SMC1A, SOD3, DEK, SF3B2, NRAP, SNAP23, CRYAB, HMGCS2, UBA5, DSCAM, CDK4, GNAS, AGL, TBC1D17, TOLLIP, IDH3G, ITM2C, MGMT, ZNF654, ERGIC3, TMEM209, USP4, TOP1, SLC25A3, SSBP1, CSNK1D, PRKAB2, CASK, CPSF7, ATP1A1, RAB6A, FMR1, NAA50, NUCLEOLIN, PSMD9, CAV1, OPA1, OCIAD2, MT-CO2, DBR1, PTRH1, JPT2, LAMP2, NDUFA10, MLKL, CYB5B, SRP9, RPS14, DAZAP1, PLCB3, POLR3C, FH, DMPK, STAT3, CD74, CDH17, DES, ACP5, GNA13, DDX3X, RRAGA, VPS51, DNAJC3, DIP2B, NNT, CHMP2B, SIGIRR, WASHC2A, NUF2, NOB1, RBM17, COL15A1, FAU, LTF, DNAJC21, GPD2, PITPNB, GNB2, ACSS1, PSMD1, PPIL3, TRIM35, CHLSN, RPL14, AKR1C3, CAPN5, SNX27, EIF4A3, PFN1, TNC, MRPS7, PSMA5, ARF5, NUDC, ARHGAP27, BANP, ELOC, PRPS1, TPM4, LSM4, PLAC9, HSPE1-MOB4, ITIH2, FASTKD4, STIM1, PSMB6, H3-7, CTSB, EIF3E, MACF1, VARS1, RPL38, IFI27, SSB, ACAA1, MYH9, PABPC4, TKT, AK3, RPS27L, PRKRA, CISD2, ITPR2, PAWR, GCG, MX1, PFKL, DNAJC13, LYPLAL1, COL6A2, RARRES2, PRKAR2A, DYNC1I2, COA3, CMBL, BTF3L4, SUMF2, RNF40, CD44, CCT6A, QARS1, DPM1, SFPQ, MTMR11, DUSP3, ARPC5L, RPS24, GC, OTOP2, SEPTIN11, MPHOSPH8, SLBP, MBOAT7, RPS25, HEPH, GBE1, CNN2, FBP1, DDX18, UQCRQ, SET, AGPS, TUSC1, HDHD2, MRPL44, WIZ, EMG1, CMAS, PLCB1, TFG, RBM15, RPL23, UBLCP1, EIF4A2, HPCAL1, PIGB, EPB41, HNRNPM, HLA-DPA1, ZNF648, PSMD12, PKP3, CBFB, COX6C, MFAP4, STXBP3, CPVL, CTBP2, PRDX5, SIRPB1, A1BG, UQCRC1, RPL23A, REPS1, DTD1, HIBCH, RPS3A, NFRKB, ASB9, USP39, PHB2, GPRC5A, RHOC, APOA1, COPS5, ACIN1, GYG1, SNX3, CSDE1, PSTPIP1, COG4, PUF60, GNG2, APOE, DST, PIGR, MTRR, NDUFB4, CCL21, KRT20, DUT, PDLIM3, OCIAD1, MCM4, NADSYN1, FAM162A, SFXN3, TNS1, MCEE, TTN, TMED7, FBLN2, SRSF6, HPS6, RPS11, PCNP, USP14, PDHB, TSSC4, TSTD1, GBP1, MDK, PRELID1, EIF4B, BRF1, PDLIM2, SULT1A3, SORD, AP2M1, NDUFA7, SEMA4B, TEX2, ARPC4, PLRG1, NDUFS3, CCDC6, TNXB, SSR4, ALDOA, CAT, TAP2, TMEM43, TMEM33, ERAP1, MRPL28, PLD3, DCAKD, TPR, HK3, BAG6, MBP, KRT1, HBA2, AP2A2, AUH, LCK, RRBP1, ECH1, ALDH7A1, NDUFS6, RPL8, LIPA, TTC27, CYP27B1, TTLL10, IARS1, PPIB, BLOC1S1, RTEL1, PAPOLA, GMPPA, PCCB, KHK, SDF2, PSMF1, PAFAH1B3, GCN1, GEMIN5, NDUFA13, ZPR1, PPP2R5E, MGST1, AP3M2, CTCF, GMDS, FAM3C, MBD2, PURB, EEFSEC, NFYC, CEP350, SP100, PSMD14, COX7C, SMARCD2, FGF9, QPRT, KANK2, OXSR1, TP53, FCGBP, MSN, DOCK9, FBXO22, SDK1, SFXN1, SNRNP200, RPS6KA4, GNB1, PCTP, CSNK2A1, SNRPB2, LANCL1, RBM8A, ALDH5A1, FABP5, GOT1, ACTR1A, YWHAB, SIN3A, HBS1L, EIF2S2, PLS3, SERF2, OGFR, COX4I1, SI, DDOST, ATP6AP1, ARHGEF1, PEA15, ATM, METAP2, TUBB6, HP, APOBEC3G, TSC22D4, RCN3, PSMB3, RELA, RPL21, POTEJ, PAPSS1, ETFA, MRPL48, CDK11B, PCBP1, DHRS11, GSPT1, CBX3, CD59, MED24, FABP1, FABP12, ING5, NME3, PSMB2, ABCB7, VILL, SCAF4, DMBT1, SAP18, BICD1, NDUFS1, PPP1R1B, CUL4B, EMC7, FTL, ABCD3, MIDEAS, HNRNPD, CSNK1G2, HP1BP3, C11orf58, COL3A1, ACTN4, SUN2, PREP, TBX4, CRYZL1, PSMD13, AIP, NOMO3, TMEM205, RPS5, DHX30, CNN1, URB2, RAVER1, GMFG, NCAPG, LONP1, YWHAE, RPS12, EIF3K, RPL37A, DIABLO, OAT, SNRPA1, CPSF6, DISP3, AK1, LSS, SCARB2, IDH2, PCSK1, ERLIN2, TCEA1, POLR2H, NRDC, CASC3, RPS28, SRP68, DDX17, CDKN2A, MAP4, FNTB, SKIC3, F10, UROD, ADAR, DDX21, FBL, ADK, TPT1, TAX1BP3, FEN1, PARK7, MRPL23, VASP, MCTS2, AASS, PEPD, PRRC2C, DDX42, CLPP, STX6, NUDCD2, AP2B1, DIAPH1, DSP, ABHD16A, AMBP, RBBP7, AGRN, GPX3, CSNK1A1, ACLY, SRSF2, FKBP2, PITPNA, MRPL3, GPHN, HSD17B11, NMT1, RAD50, BRCA1, TARDBP, TSPO, CDC42, L1CAM, STAT1, SNX4, COMMD3-BMI1, RAN, C1QB, PYGB, MRPL13, CAPZA2, TARS2, RPL26, MAGEB4, LGALS4, AGA, ISG15, EXOC3, MRPS17, SNAP29, CTBP1, PSMC2, ALDH3A2, LSM8, SH3KBP1, CTPS1, BAIAP2, PYY, TMOD3, ME2, SCLY, SEC24D, MMUT, APOA4, HK2, ACTN1, EXTL3, AP1M2, SH3GL2, KALRN, ECI1, COPS8, HNRNPA1, GSTZ1, CUL3, NAP1L1, NAGK, RPL34, APOO, LGALS1, MGAM2, PGLS, DDX39B, TST, MSI2, ALG3, SEMG2, LGALS9, RPS6KA1, RPL31, EIF4G2, MFF, EDF1, GSTT1, RPL12, RTTN, OCRL, NKIRAS2, PIP4K2A, SERPINB6, KCTD8, IST1, HTATIP2, SCAMP1, RPS20, BRD2, COL1A2, CRYM, RPS16, HSPA2, CDC42EP1, ERH, RALY, RCC2, CUL2, SLC25A20, GOSR1, SNX12, CCDC88C, INPP5B, RBM47, ADGB, VAMP8, PRDM9, MFAP5, RAB1B, DBI, C8G, DDRGK1, SEC13, IDE, CRIP2, CFL2, ITLN1, PDCD6IP, TRMT10C, BKGD, SRP19, CD2AP, RAB4B, OR7D2, MECP2, CLTA, TPP2, COA1, GSS, ANXA3, ECM1, KDM1A, ABLIM1, RNPEP, TRIOBP, PRTG, SLC25A17, PPP4R2, NSFL1C, PRPF19, PTPRD, PSMC3, ATAD3A, AK2, GOSR2, GSTA1, LMAN2, PDE1C, RPL27A, LGALS2, PPP1R7, HSD17B2, MRPS34, TRIR, SMS, SH3BGRL3, COX5A, OPTN, ACOT8, STUB1, KRT14, GTF2I, SULT1A1, TRIM13, PRPSAP2, ILF2, APOBR, CWC22, FABP4, CLPB, ZNF268, PIGS, YWHAQ, KRT19, NCLN, LGALS8, CBR3, TPD52L2, SNRPA, ARL1, PES1, PTGFRN, EMC1, RAD23A, CTNND1, PDE12, SH3BGRL, TSN, NF1, RPL7, RPL5, ZNF879, OS9, POLDIP3, PEX11B, MRPL19, CTPS2, DPAGT1, CANX, PSMB8, PCSK1N, TRPT1, THY1, G6PD, PTPN11, ARPC5, HMOX1, MUC2, PLA2G6, AMPD2, ASAH1, DEPDC1B, LDHB, EIF4E2, RAB10, GNE, XRCC6, NDUFS5, HNRNPH1, STMN1, RAC2, NAP1L4, VPS26C, POP1, CASZ1, OGDH, TUFM, CLUH, ACHE, PPP2R2A, COL12A1, HERC2, TPM3, SUCLG1, LBP, SPG7, HNRNPC, INPP5K, PABPC1, NCK1, COQ9, RPS10, GSTO1, CNBP, NUP155, ARGLU1, PLS1, COPB2, NUP160, CA2, FGA, MYH10, WDFY1, UBXN6, CDH1, RBFOX2, HAGH, EPB41L2, COX5B, KRT9, PSMC1, RPS26, PIN1, MYO6, VWA3A, IQGAP1, PIGA, SEC31A, HSD17B12, DGKA, DCTN3, MTHFD1, DDAH2, RPL19, BCLAF1, FKBP11, S100A12, AKR1C2, SNRPD3, NEDD8-MDP1, CAMSAP1, CST3, HYI, NHEJ1, RPL27, COPA, RPS8, DERA, RIMBP3C, C1QTNF7, HBA1, DCXR, RPL11, ATP6V1E1, RANBP1, EIF4G1, PTPN7, APRT, OR6K3, DDX1, VCP, BIN2, GSTM3, CTSD, GDPGP1, RAB14, ZG16, MLF2, NEK7, MRPL45, VIM, COL6A1, LMCD1, ELMO1, GSE1, EML1, LMO7, CHGA, NDUFB10, ACY1, TLR8, CRB2, ICA1, COG8, CRYZ, RBM4B, CARM1, MREG, APOH, MTR, MAOA, MED15, CAPZB, LYPLA2, SBDS, EEF1D, MRPL39, NNMT, PYGL, CERS2, PRKAG1, AGMAT, RENBP, ASL, IRS2, ALDOB, NBAS, MAPK13, GPA33, FN3KRP, MRPL50, ZNF469, EIF2A, DAP3, YWHAG, HLA-DRA, UQCRC2, BRCA2, AASDHPPT, TRAP1, MIX23, ATP5PB, RPS9, LSM5, CDV3, LRCH3, NOP56, PPP1R18, RPS15, COX7B, SOD1, RHEB, TRIM2, RPL10, MYBBP1A, SEPTIN8, SRI, MYO18A, CRYBG3, PSMD8, CIRBP, TRMT11, VPS50, CTSG, ACAA2, RPS7, COPS2, ATP5PD, RPS23, HMGN5, DOCK8
